Paper: PMC4600337
Source: Rummagene, which extracts columns of genes from supplementary tables. Genes are given as human symbols even where the study used another organism, and not in the table's order.

Column: 12864_2015_1936_MOESM5_ESM.docx-0-Gene
Genes (7): B3GALNT2, ERO1B, GPR137B, HEATR1, LYST, NID1, RBM34

Column: 12864_2015_1936_MOESM3_ESM.docx-0-Symbol
Genes (15): ACTN2, ARID4B, B3GALNT2, EDARADD, ERO1B, GGPS1, GNG4, GPR137B, HEATR1, LGALS8, LYST, NID1, RBM34, TBCE, TOMM20
